Paper: PMC8674621
Source: Rummagene, which extracts columns of genes from supplementary tables. Genes are given as human symbols even where the study used another organism, and not in the table's order.

Column: fmolb-08-805625.nxml--Mediatores
Caption: the predictive value of disease progression or control and immunotherapies target (Figure 1 and **Table 1**)  Important cytokines and chemokines in HBV infectionCytokinesIL-1IL-2IL-4IL-6IL-12IL-21IL-17IL-22IL-23IFNHBV specific IFN-γ producing T cells are associated with viral clearanceTNF-αIL-10IL-35TGF-βChemokinesCXCL9, CXCL10, CXCL11CXCL13CXCL8CXCL12
Genes (11): IL2, IL4, IL6, IL1B, IL22, IFNA1, CXCL12, CXCL13, CXCL8, IL10, IL17A
